Paper: PMC11452492
Source: Rummagene, which extracts columns of genes from supplementary tables. Genes are given as human symbols even where the study used another organism, and not in the table's order.

Column: 41467_2024_52573_MOESM1_ESM.pdf-1-Kinase
Genes (7): KIT, MAPK10, HIPK4, MAPK9, MKNK2, MAPK8, PRKX

Column: 41467_2024_52573_MOESM1_ESM.pdf-1-Kinase_1
Genes (7): IRAK1, CDK7, INSR, PTK2, STK17A, MYLK2, DYRK2

Column: 41467_2024_52573_MOESM1_ESM.pdf-1-Kinase_2
Genes (5): STK3, SGK3, TNK1, ROCK2, TTK

Column: 41467_2024_52573_MOESM4_ESM.xlsx-Fig5-Unnamed_1
Genes (7): KIT, TNK1, MAPK10, INSR, IRAK1, PDGFRB, TNK2
